Source: Rummagene, which extracts columns of genes from supplementary tables. Genes are given as human symbols even where the study used another organism, and not in the table's order.

Genes (7): ACLY, ANGPT2, EZH2, F2, GRB14, KCNJ11, MAOA
Column: QUB2-12-100.nxml-TABLE_1-Gene

Paper: PMC12806462
